Paper: PMC5078799 (part 6 of 7)
Gene lists read by software from the paper's tables and supplementary files (Rummagene). Names were converted to human gene symbols, whatever the organism studied; row order is not kept.

Column: srep35815-s3.xls-miR-1253_Summary-IV_Predicted_targets_within_IPA_genes_sets_and_differentially-expressed_in_PBMCs
Caption: Supplementary Excel File 2 (Dataset 2)
Genes (158): RRP15, CCDC50, TSC22D3, SLC4A2, TOPBP1, TRAF5, SLAMF6, RHOA, RALB, GMEB1, TMEM127, ARL8B, TMEM97, MFN2, BAK1, ATL3, PRKCB, PBX3, CHD4, RXRA, POLA1, FBXL5, FBXO32, DPYSL2, ACO1, SLFN5, RAB10, NLRP1, BTBD7, BMPR2, GTF3C3, UBE2D3, FAU, RAB27A, CPD, POLR3B, TGFBRAP1, ACSL1, SNX3, IL11RA, BTK, OSBPL11, TREM1, ABCB10, CMTM7, TACC1, UBE2N, FNDC3B, BCAT1, SCD, ZNF800, AQP9, MAFG, PTGER4, BCL6, PPP2CA, PPARD, PDE12, PRMT3, IDS, SLAMF7, SMPD1, FHIT, NR3C1, EPB41, CEP68, SELPLG, TRAK2, TGFBR3, MAN2C1, TFRC, RAD23B, CYRIA, OCRL, C9orf72, ATF6B, MRTFA, DPP4, DCUN1D5, CD86, MBP, DDX17, FAF1, CSF1R, BMF, KLF13, NCSTN, FLNA, MS4A7, ATF6, SEC62, MFHAS1, SYNCRIP, DTX3, ABCC4, PIM1, TAP2, AKAP13, PTEN, RELA, BMI1, TMED5, CD226, MIER1, STAU1, ACLY, ATXN1, CHSY1, ZNF532, VPS37C, PHF1, DUSP14, SYVN1, RUFY3, ACVR1, SSBP2, USP48, SYNJ1, MARK2, RSU1, SMAD7, UBE2V1, BRWD1, GBP2, SPARC, RPS24, PARP1, NETO2, CLCN6, CASC3, TNS3, MTHFR, CDK5R1, DICER1, CDK6, ZFHX3, APRT, SOCS2, FCGR2B, GRSF1, PRNP, MSN, FRAT1, HSPE1, FCER1G, SERINC3, SET, RFTN1, PTPN22, UBE2H, DENND11, M6PR, PPP3R1, NFAT5, FKBP1A, PSME2, MYNN, BANK1

Column: srep35815-s3.xls-miR-585-5p_Summary-II_DIANA_microT_predicted_targets
Caption: Supplementary Excel File 2 (Dataset 2)
Genes (245): AAK1, OPRL1, PSME3, GLI2, GPR12, FETUB, ABCC8, C6orf136, MAPK1, SLC2A6, SIGLEC8, DBT, LIMD1, FAM221B, AMIGO1, ITPR3, BMP1, SUN2, CDC25B, WT1, SPMIP5, MAP3K11, GORASP2, GMPS, PYY, ZNF213, CHST3, MORF4L2, USP10, CLYBL, DGKZ, CELF5, PAX2, SQSTM1, ZNF282, MROH6, STAT1, YIPF3, PRSS35, CATSPERG, ZCCHC14, HCN2, HCFC1, SOX2, TRPC7, DUS1L, ATCAY, STXBP1, NELFA, CDT1, DIS3L2, NCAPG2, GNA11, SLX4, ZNF587, ISYNA1, PPP1R36, VMAC, LINGO3, FNBP1, SORCS2, ATP6V1C2, C8A, AGPAT4, KCNC3, LIMK1, MCF2L2, CDK12, SIX2, CPZ, FAM78B, LGI3, HPD, PANX2, MITF, CALU, TMEM229A, ARHGAP26, HAVCR1, PTBP2, TTC22, ALPG, INTS2, SKIC2, HS3ST2, ANKRD11, LTBP4, GPS1, LRP5, CYB5R5, IDH2, TSPAN17, FSCN1, ZRANB3, MEX3B, TMEM138, RTP5, SOX12, IRF9, RHOT2, SPIRE2, UFSP2, COG2, TRAPPC1, MPZ, LRRK1, PDLIM7, TMEM119, DNMT1, ATOSB, ADAMTS4, GNAL, REXO1, CTRB2, SZRD1, H6PD, BRI3, RNF39, ZFYVE26, C22orf42, RBM38, NOS1, FLYWCH1, CAPN9, UNC13A, ADGRB1, CTSH, AGAP2, SF1, SHISA5, HOGA1, SGSH, VPS4A, SNX15, ZC3H8, MTFMT, SOCS5, BCAR1, TGFB1I1, DRC8, MOB1A, KIF1A, LONP2, RABL2A, SCLT1, NKAIN2, CNOT3, TUBGCP6, SLC25A10, NPAS4, NUMBL, DLGAP4, P2RY13, SLC12A4, TMEM184A, HES3, RASL10B, SLC39A13, DNAJC5G, PRDM15, NCAPD2, MAN2B2, TMEM200C, USP3, APC2, TEX28, D2HGDH, MYO1C, MGRN1, TMEM248, SCARB1, TOLLIP, FAM43B, SETD3, MINK1, ORAI1, DBNDD2, ALX4, IGFBP3, CD247, RHPN2, ZSWIM8, TMEM154, EGR4, TSPAN18, GDF11, TUBB6, KCNMA1, CCNF, OSBPL5, APPL2, LGALS3BP, INMT, EHD2, SCUBE1, B4GALNT1, SPCS3, SHMT2, KLHL21, HES7, AIG1, RAVER2, CEND1, FLNA, NUDT10, PLPPR2, RNF213, KAT2A, C1orf21, EIF4E2, MYO18B, AMDHD1, SCRT2, RUSC2, EHD3, ABCC5, LCMT2, RHBG, SMG1, DHRS7B, HRH2, CD34, NME7, CAMTA2, RAB3D, DBH, MUC2, KCNT1, PDIA5, TENM3, CYB5R3, DMPK, PRELID3B, ISM1, EFNB2, POM121C, SPOCK1, MFHAS1, SLC8A2, GPR78, WDPCP, TRIM4, FJX1, DRC2, SFRP4

Column: srep35815-s3.xls-miR-585-5p_Summary-III_Predicted_targets_differentially-expressed_in_PMBCs
Caption: Supplementary Excel File 2 (Dataset 2)
Genes (38): SPCS3, RHOT2, MAP3K11, AAK1, CYB5R3, FNBP1, SLC2A6, ANKRD11, MGRN1, SETD3, AGPAT4, SGSH, D2HGDH, CD34, COG2, CNOT3, GPS1, PTBP2, GORASP2, USP10, PSME3, MAPK1, MFHAS1, FLNA, TMEM138, TSPAN18, NME7, STAT1, FLYWCH1, TUBGCP6, SHISA5, H6PD, INTS2, USP3, MAN2B2, PLPPR2, ORAI1, RBM38

Column: srep35815-s3.xls-miR-585-5p_Summary-IV_Predicted_targets_within_IPA_genes_sets_and_differentially-expressed_in_PBMCs
Caption: Supplementary Excel File 2 (Dataset 2)
Genes (7): ORAI1, STAT1, MFHAS1, RBM38, CD34, CYB5R3, FLNA

Column: srep35815.nxml--Gene
Caption: and the other validated mRNAs from PMBCs in our expanded cohort (n = 80; **Table 2**)  Correlation of PBMC expression levels of all miRNA and mRNA pairs in all individualsMCL1PTK2VCLPDE5AAPOL3CLIC4PLD1PLCB1AGTR1NOS3RHOACSF1PTENPTK2B
Genes (14): PTK2B, PTEN, PTK2, NOS3, PLCB1, RHOA, CLIC4, AGTR1, PDE5A, VCL, MCL1, PLD1, CSF1, APOL3

Column: srep35815-s2.xls-All_Genes_Fig_2E-Figure_2E_Comparison_Gene_Lists_Lists
Caption: Supplementary Excel File 1 (Dataset 1)
Genes (1050): MACIR, CCDC9B, YARS1, KCTD9, GPKOW, PNRC2, NCOA1, GCNA, CEP63, FOXN2, TATDN1, ATL3, FHIP2A, PUDP, UBE2N, RIF1, SLAIN1, PRDM10, NUP205, LACTB2, SON, TMEM126B, IL18R1, AIFM1, NSMCE2, RNGTT, FBXL5, SLC35A5, ZDHHC23, CCT5, GLMN, ATMIN, SCAMP1, KPNB1, ZNF507, ENPP4, NIF3L1, TRAF3IP2, UFM1, BTN2A2, ZNF74, VPS50, APTX, FIBP, TC2N, HSPD1, ACSL3, SUSD2, DDHD2, ALS2, STXBP5, SUOX, AP5M1, ALG5, HMGB1, SCYL3, PSME3, TFAM, UTP4, PRKRA, LRATD2, TLE1, ANKS1A, TTC32, UBE2K, LYRM1, COG2, RAMAC, TMEM170A, ZNF277, NSMCE4A, UPF3B, CPNE3, GPR65, CILK1, RABGGTB, VPS4B, BMI1, GAPVD1, MED10, NUP107, ENOPH1, CWC27, TSLIG2, ADGRG5, NCALD, MLLT10, GGA2, ZMIZ2, HPRT1, ATOSA, RACGAP1, VWA8, USP42, OSBPL9, HMGN4, PREPL, NQO1, LMBR1, ECHDC1, NETO2, IL12A, POLR3C, PPM1B, MZT1, OPTN, GTPBP4, DPH6, NFKBIE, NSUN3, NIT2, LYAR, PSME4, MUL1, EEF1E1, GLT8D1, VPS36, KGD4, RTCB, SLC44A1, POC1A, CACNA2D4, AGAP6, NGLY1, RAB7A, CDC7, FBLN2, SLC35E3, HPS5, ZSCAN5A, CCNH, CEP78, CCDC6, SAMSN1, PDGFC, CLTC, MTRF1, LRRC1, USP48, CYTIP, NUDCD2, PDE12, HNRNPLL, TOGARAM1, L3MBTL2, SPIRE1, SPATA7, EPS15, SET, BAZ1A, ANAPC4, QSOX2, RBM45, FBXO34, FAM8A1, PAXIP1, BRD7, TACC1, MTHFD2, PSMD14, PRDX4, MPC2, RBM18, PCNP, FAF2, INTS9, SAR1A, PRMT9, EPHX4, PDSS2, ARIH1, KIAA0232, H2AZ1, EPDR1, KATNA1, USP9X, RSBN1L, SNAPC3, COG6, SUCLG2, SYPL1, ANAPC10, RLIG1, HSP90AA1, ZNF23, STAU1, ABCB1, MTERF3, EIF3M, GSE1, TM9SF3, CGGBP1, JSRP1, RAP2C, NOL7, TSR2, RAB9A, PDCD6, KYAT3, CELSR3, LCOR, ABCB7, VPS41, TICAM1, SLC20A2, PHAX, CWC15, ARID2, DEGS1, IDNK, WIPI2, GBP5, CAPRIN1, TPPP3, POC1B, TMEM176A, RRAS2, GRSF1, PAF1, STAG1, CD34, SDE2, SEC23B, ZNF511, CSNK1D, CHMP5, SLMAP, PELO, PARP3, UQCC1, IFT74, DBN1, CENPN, MIS12, ACSL5, RTCA, ZNF559, THUMPD2, PGM2, UQCRFS1, SEL1L3, TAMM41, DDB1, TRIM33, RAB11FIP5, TIFA, GPR183, CHM, HADHA, DBR1, SLC38A9, BRPF3, STAMBPL1, DHX32, AMMECR1, WDR75, VAMP7, NRBP2, GNA12, TMEM183A, MCEE, FNDC3B, LRRC58, SUMO3, FAM89A, DPM1, BRK1, UBE3A, NOTCH4, RNF20, RASA1, LRRC57, KLHDC2, DDX59, SLC22A4, MBNL2, NUSAP1, TMEM41B, RNASEL, NSMAF, STK3, DCLRE1A, RAD51AP1, COX10, SMARCA4, DPY19L1, DYRK2, DUSP11, DPP4, DDX47, HSPA4, ZNF75A, SPCS3, TENT4A, SLC30A7, PCNX4, SHPRH, DARS1, PIP4P2, IQCK, ORMDL1, MUC1, GATB, DNAJC15, CCT3, CYREN, SYF2, WDR12, CNPY2, SACS, ARFGEF2, DENR, NUFIP2, EBAG9, GGCT, ZMYM4, RAB22A, RTTN, RARS1, DEK, STX6, AMY2A, ARMCX2, DDX19B, DENND4A, FDFT1, PRNP, HACL1, DPH2, TBC1D9B, SYVN1, CDC40, NIPA1, PHACTR4, ABCB10, VCPIP1, MED30, TRIAP1, OCIAD2, TCP1, MRPL32, GALK2, SDHAF3, ZCRB1, ZNF274, KIF1B, BCL7B, RNLS, GORASP2, CGRRF1, ZBED5, DHRS7, ZMYM1, THOC5, TENT2, PPA2, BCKDHB, SMC6, BRWD1, SF3B3, HPGD, ZWILCH, SMC2, SRPK1, WWP1, FRG1, ADCY3, COQ2, SMDT1, AGPS, SUV39H1, FNBP1, NEK1, CD48, TMEM14B, ACTR10, AMY2B, C4orf33, TRAK1, MRPS31, MRM3, BRD3OS, COCH, FAM149B1, DENND1B, LANCL1, COMMD8, RAB3GAP2, LRP10, ADK, FBXO28, TUBGCP5, VCF1, PBX3, RAB11FIP2, CISD1, NDUFAB1, ZNF821, CKAP2, THEMIS, IFRD1, TRAM1, MINDY3, CPOX, RPS6KB1, LZTFL1, RFTN1, SLC2A1, RDH14, COMMD1, CAMSAP1, ZNF493, ARID5B, SLC2A3, MRPL10, PBDC1, SNX13, ZNF746, SC5D, VPS8, ACO1, METAP2, RPP40, PAM, HNRNPU, KXD1, SMARCAL1, UNC50, DDX46, RAB40B, ERLEC1, TFB2M, ZUP1, NIP7, CCDC90B, CDK6, ATAD1, SMIM19, CLHC1, DYNC2I1, KIZ, GNL2, SP4, MTRF1L, MSI2, MAT2B, XBP1, FAF1, UBXN4, AFF3, CPQ, KIF21B, USP46, STAM, HSPA5, PPP3CA, MCM6, RRP15, NME7, ETF1, RHOA, AHCTF1, MTHFD2L, FIG4, TMEM254, FBXO21, GLTP, MAPKAPK5, HBP1, GPR137B, ANTXR2, NUDT7, NR3C1, ARL2BP, PDHX, METTL25, TRAM2, GLB1, HEBP1, MIER1, C9orf72, PSMA2, NAA50, SAYSD1, AGAP1, GTF3C3, FASTKD5, VPS26A, PUM1, MRPL19, TCF12, LRRC42, FOXJ2, RFC5, NR2C1, DNAJC25, SPOPL, COA5, WIPF1, LDLR, CTSO, IFNGR2, HNRNPH3, BNIP2, MAGED1, ETFRF1, SELENOS, UBQLN2, TBPL1, SERINC1, SMYD3, TARS3, TRAF5, DMAC2L, CAB39, ATPAF1, SCAF11, SLC25A43, TIMM8A, ZNF280D, CYP20A1, COPS8, PTPMT1, TAF1B, ADSS2, C1orf52, PNO1, KBTBD2, CCNG1, LAMTOR3, NDUFAF5, AZI2, GPD1L, ATP2C1, RBM15, MTHFS, ANKRA2, WWP2, MMGT1, PLCL2, ERMP1, SLBP, ABI1, APPL1, NUP88, MYNN, IDE, RBBP9, MOB1A, PRPSAP1, CDC23, NMRK1, CCT4, ABHD15, PRPF18, CD55, FOXRED1, LRRC37B, ZBTB25, CPD, AXIN1, TMEM185B, DCTN3, NCSTN, ZC3HAV1, PMPCB, HCFC2, TOPBP1, LXN, POLB, PCNX1, HSD17B12, C18orf21, YWHAQ, YRDC, ANXA7, DHX40, AK2, GNA13, PPP2CA, HNRNPA2B1, PLEKHA1, ZRANB2, ACACA, SRP9, FOXN3, PSMC2, LPP, COPS3, LYPLAL1, ARHGEF3, SEC11C, RPRD1A, KPNA5, SF3B4, ACAA2, NINJ2, SNX4, MMADHC, BIRC3, TM9SF2, IPO11, CCDC59, MRPL14, MRPL1, CSTF3, TREM1, PAXBP1, DERA, HINT3, RPS6KA5, CFH, PSMC1, SLC36A4, GTF2E2, PTEN, GHITM, RAB27A, ARK2N, VAMP4, INTS6, RPF1, LAS1L, ZNF684, SCMH1, PNPLA8, MIF4GD, MTR, C3AR1, URI1, PDS5B, USO1, FMO4, MRPL15, GBP2, HEATR6, VBP1, AGFG1, SLC25A46, DCUN1D4, MRPL3, ARL8B, RFC1, RNF7, NFX1, NDUFAF2, C14orf93, PPP1R16B, EXOC4, PARP1, SETD3, GFM1, ZNF383, RDH10, PRKAA1, ATG5, EPRS1, NXT1, ANKRD28, CD226, ZNF350, RIMS3, EML4, LSM8, UCHL5, DSTN, CHMP2B, EMP1, C17orf58, SNRNP27, CSPP1, PAG1, STOM, PROSER1, GSPT1, SNX14, REEP5, GTF3A, DNAAF2, ATG4A, REPS2, ACAP2, AASDHPPT, ITGA4, KLHL20, SLC35A1, MTMR9, HAGH, STK39, SLC30A9, ANKRD11, HS2ST1, DYNLT3, CSNK1G1, SRP72, NELFE, PHF3, BMPR2, SMAD5, CYRIB, PIGA, ZNF25, KANSL2, RSPH3, PRRC1, COMMD2, HARS2, NDUFAF6, PCMT1, PGM1, EIF3E, KIFAP3, SNX2, RAB2A, PHIP, BLOC1S5, SPIN4, COPS4, AVPI1, RCN1, USP16, RSL24D1, MID1IP1, ZNF680, PYHIN1, GMPR2, AIDA, TMEM71, NAP1L5, DUS4L, ACLY, ZNF365, GALE, SLC25A13, DNAJB9, MRPL42, UPRT, PPP1CB, PIGH, NDRG1, KATNAL1, SLAMF7, CHD6, MIS18BP1, CEP20, PRPS2, LILRB2, CRLF3, JADE1, VPS35, VDAC3, EEF1A1, UBR2, NAA10, THUMPD1, RAD23B, SNAP47, ZBTB44, STAMBP, EPSTI1, EIF5A2, NIPSNAP2, NAE1, DUS2, ZYG11B, CMPK1, CHAF1B, DENND4C, CRTC3, ANGEL2, RWDD4, ANKRD17, MALSU1, SELENOT, DENND11, NONO, TOMM20, TFDP1, ZBTB33, SARAF, FAR2, VPS11, TRAPPC11, TOX, ACTR3, INIP, PHF14, SKP2, ACTR1A, TMEM218, PITPNA, NHLRC2, RBBP7, SLC11A2, SMARCA5, STK26, THAP12, ST13, NARS2, SAP30L, VPS26C, BRI3BP, IDI1, ZBTB2, TBK1, MRPL47, POFUT1, PPP2CB, TRAPPC10, NAB1, CYP4V2, RPRD2, PARP15, TUBD1, FOXJ3, XPO4, PLAA, NDEL1, MAP2K1, ARL1, TMOD2, SRSF5, EIF4A2, PTPRA, PON2, MICU2, ATF6, ITGB3BP, MTX2, ZNF142, ARHGAP15, CPSF3, IQCN, CAMK2G, SNRNP200, SLC35A3, FAM53C, SMC4, ME2, CCDC91, C8orf76, SPDL1, TMEM138, SSBP2, UAP1, RIC8B, ZNF621, OPA1, NCK1, RWDD1, ATP2B1, THOC7, UBE2D4, RFC4, LACTB, ITGB1, MAN2A1, YPEL5, UBE3C, TRNT1, ZNF146, ERO1A, TEX2, PSMF1, SLC2A6, ATP6V1G1, NDUFS3, FSAF1, PPP4R1, GOLT1B, ATP23, POLR3B, SECISBP2L, VPS37A, BID, IMPA1, PACC1, PTBP3, MAPK1, EBNA1BP2, GUSB, ACADM, NCOA6, HRAS, ZZZ3, AGL, UBR5, NUP54, SMARCE1, MMAA, DCUN1D5, CCDC28A, HNRNPUL2, PTPN22, TTC27, NFKB1, PSIP1, SEPHS2, RHOT1, TMEM165, ZNF792, TSEN15, RBM12, ZNF256, DCTN2, ETNK1, SHPK, AGA, TINF2, UBE2D3, ORC2, ACOT4, RALGPS1, FH, TRAPPC8, ACTR6, ANAPC13, RAB2B, VCPKMT, CAPN2, ZNF22, ANXA2, DARS2, POLA2, STAU2, PRDM8, PPCS, TMEM43, SAAL1, LSM1, CEBPZ, EIF1AX, ISOC1, RWDD2A, RBBP4, SPG11, LARP1B, SLC35B3, RALGAPA1, TMEM9B, ADAM17, ZNF783, RDH11, CTRL, REXO2, SAMM50, MOB4, ANKRD6, OSBPL11, JOSD1, CD58, SIAH1, GID8, POLR3GL, CEP85, EEPD1, RRAGB, CLCN6, TPMT, HADH, TAF4, ZNF700, SLC30A5, LAMP5, NUDT9, STIM2, KHDRBS1, GLRX2, COP1, PCCB, DCP2, ERN1, DR1, TRAK2, MALT1, TGFBR3, BRIX1, SEC62, ARB2A, ZNF627, ZDHHC11, BPNT2, SSBP1, GLS, APPBP2, SAR1B, PIAS2, CRTAP, IFIH1, ADNP, SYT11, LSM14A, MAK16, FAM76B, KATNIP, ATP6V0A2, ACOT9, PROK2, PDZD8, DIPK2A, MCUB, NT5E, GNAI3, PSMD12, PTAR1, DRC9, KANSL3, ARMC1, SS18, CNEP1R1, HDDC2, SIRT1, RALBP1, ANKRD13C, SNX16, PAQR3, ZNF823, UBE2Q1, AGPAT4, TBCE, GPR160, CSTF2, SLC35F2, GLO1, LEMD3, NUP98, DIP2A, CCDC25, MFSD6, POLA1, NCOA7, DYNLL2, HERC5, ANKMY2, NFE2L3, FAHD1, UBIAD1, PARN, CAB39L, ADAR, DENND10, CCNYL1, ACTA2, UBA5, REC8, TMEM106C, PPP1R21, IFT57, KCNH8, VARS1

Column: srep35815-s2.xls-All_Genes_Fig_2E-Unnamed_15
Caption: Supplementary Excel File 1 (Dataset 1)
Genes (118): GPA33, LY9, SERPINE2, GFUS, ABHD14A, AARSD1, PRPF6, SPPL3, SLC25A45, ERGIC3, TFG, RANBP3, HSD17B8, PIK3R1, BABAM1, CARMIL2, YDJC, RASGRP2, CRYBB2, EIF3CL, TFPT, SPNS3, GMPPA, LLGL1, ALG9, ANKS3, DCTN5, ARL17A, DPH5, DFFA, METTL26, RABGGTA, AHSA1, FBLN7, ETFB, STUB1, SNTB2, IFI44, PCNX2, RCC1L, PRMT7, THOC3, ELP6, WDR55, GAMT, TIMM29, CYP2E1, PRMT2, BIN1, ZNF589, LRRC37A, AUH, MAPKAP1, HABP4, DUSP14, RUVBL1, TRAF3IP3, FHIT, GTF2IRD2B, SHISAL2A, DHRS12, IDH3B, D2HGDH, KIR2DL4, GYPC, FBXO32, STARD3, TMEM177, HMGN2, SLC25A1, PPP6R2, ABCF2, HNRNPM, CYB5A, FBXL15, USP11, ARRDC5, CCDC71, DAZAP1, CMTM8, ENDOG, BAIAP2L2, POLR2I, GAR1, TRADD, RAB3IP, RO60, FOXK1, RRP7A, SCML4, LMTK3, UQCC3, OGFOD1, LCK, TMEM187, PTRH1, LBH, AQP3, TSTD1, USP4, FLT3LG, CLPP, BCAT2, NUDT2, ZFPM1, DCP1B, PASK, HELB, TTC39C, SDR39U1, LDOC1, TSPAN5, PLEKHB1, SIVA1, DDX11, CCNC, PUS1, DUT

Column: srep35815-s2.xls-All_Genes_Fig_2E-Unnamed_16
Caption: Supplementary Excel File 1 (Dataset 1)
Genes (688): MYO1G, SLC25A29, EMP3, CNPPD1, RNASEK, ATG9A, IVD, MLF2, PRKD2, VPS18, NPHP3, LSM7, FBRS, ATP13A2, CNOT7, TBL2, CTBP1, NAXD, TOMM5, SHARPIN, SEC61G, GPAA1, PDCL, RPL9, NDUFB7, PTGES2, COASY, TMEM120A, CYB561D1, TMLHE, ADAP1, SMPD1, PFDN5, SGSM3, TMEM80, NUDT16, NOSIP, PAPSS2, SSBP4, H1-10, MICOS13, SLX4IP, ICAM3, LYRM2, CKS1B, MRPS18C, ZNF385A, TMA7, PLEKHO2, WDR45B, RPLP1, RGS10, SERF2, RABL6, GTF2F1, HIKESHI, TMEM109, NOPCHAP1, AP2B1, ANKZF1, ORAI1, NOMO1, THAP1, LSM3, NDUFB2, CSF3R, SMIM11, APBB1IP, PPP1R12C, ABHD16A, KRI1, USP5, MFHAS1, ACTR1B, POR, PSENEN, NDUFA11, RPL34, SCIMP, LSM10, INPP4A, MBOAT1, PHF1, RPS13, ELMOD3, PIDD1, CD300A, TBC1D10C, ERH, PRPF40A, HMBS, RPL3, C16orf86, PRICKLE4, PHC2, RHOT2, SLC38A10, TRPC4AP, OGDH, PWWP2B, ARAP1, DDT, ACIN1, CORO7, PREP, CAPN15, AKR1B1, PIK3R5, NELFB, ARMCX6, CERS2, PHPT1, TBC1D10B, RAB37, HDHD5, GANAB, MOGS, STRN4, PLPPR2, NUDCD3, HLA-F, SAP30BP, HLA-A, GNG10, SLC25A20, ATXN2L, ELF2, MRPL24, TAF1L, TSLIG3C, ENTPD6, GBF1, FASTKD4, RPS5, RNF4, TNFRSF10A, UPF2, STX10, MOV10, SPIDR, MFN2, SLIRP, POLD4, YIF1B, DBI, CHD8, PTPN1, MAPKAPK2, PPIAL4A, DPP3, GNAI2, TMEM184B, FXR2, CIC, INTS11, HDAC7, ZNF585A, NR1H2, PHKG2, PTK2B, GMIP, GTF3C5, STK10, TUBGCP6, INTS1, UPF3A, RHBDF2, RPS29, AGFG1, USP10, TSPAN18, DPM2, UBA1, RNF166, PTGR3, RHPN1, TMEM129, IFFO1, SH3GLB2, UHMK1, ZNF136, NDUFA1, STT3A, NAA38, CBX5, S1PR4, NDUFA12, CKLF, DDX17, PPIE, ZNF692, SNRPF, PAGR1, TNFRSF1A, NCKAP5L, SLAMF6, UBTF, IFNAR2, MRTFA, FHIP2B, CAPN12, ATP6V0E1, RPL36AL, FAAP20, ATP5F1D, SH3BP5L, AGAP6, CYBC1, RPS15A, SIRT2, MAFG, TOP3A, CERT1, CCAR2, NPRL3, NRBP1, DPP9, EXOSC5, LAMTOR4, CIAO3, CHCHD5, LSM4, AP5Z1, CMTR1, ZFYVE27, SGTA, NOP16, DCAF15, PMVK, PPP2R5B, BORCS7, ATP5F1E, RELB, RPL19, AP2A2, H4C12, GSTK1, TAPBP, TRIM38, UQCRH, EEF1G, IK, NAPA, RPL12, PSMB9, SERINC3, COX6B1, THOC6, COPG1, RNH1, NDUFS5, FURIN, MAX, CELA1, CTDNEP1, ARID4B, IL27RA, TTLL4, KEAP1, VAMP2, TM9SF1, ITPA, C12orf76, EWSR1, U2AF2, COMMD6, PRRC2A, PACS1, GNB2, RFXANK, MSL3, DBP, ZFAND3, RPL13A, MXD3, ZNF644, BRD10, SVIL, ARHGAP27, ATP5ME, ZNF513, UQCC2, UNC119, LRRC25, SMIM29, VAMP5, HAPLN3, AP2M1, MAP3K14, HLA-B, FHIP1B, TRMT112, RANBP10, ACADVL, ILRUN, PSMB2, PPARD, ST6GALNAC4, RPL35A, CORO1A, PTPN6, SASH3, EXTL3, IFT25, MFSD12, TNFRSF8, CTSD, SH3BP1, IRF2BPL, OCRL, RFNG, NUCKS1, COMMD9, PGAP6, COX17, EGLN2, PYCR2, SF3B2, B3GAT3, SUGP2, GABARAPL2, RGS14, CLN3, PAK1IP1, SF3B1, BANF1, ATP5PO, PSMB8, CTDP1, CHCHD10, KLF13, TCF3, BOLA2, MAP2K2, ZNF641, EXOSC1, PGLS, NFIC, TM7SF3, PORCN, MLEC, FBXW5, RBM38, VASP, ARRB2, MRFAP1, MRPL21, NDUFA13, AGPAT2, MRPL23, VPS28, TRIM28, SRRM2, PMS2, TMEM208, COX5B, PABPN1, BUD23, ABCA2, UBXN11, FRAT1, RBX1, PHETA1, SSR2, ARF5, MAF1, ATP5PF, FAU, MIIP, MADD, CLPTM1, UNC13D, LRRC45, CREBBP, ZNF384, KLHL17, RPL36, SRI, NCOR2, TPRKB, FBXO9, MPLKIP, FGFRL1, ULK3, LENG8, APRT, COX6A1, RRP1, NPLOC4, AP1G2, KRCC1, M6PR, RTL10, DNAJC4, SRPK2, MED22, C1orf35, LSM12, MAP3K3, UBN2, PRR5, PFN1, BET1L, RNF126, CDK11A, MAN2B1, BRF1, HNRNPR, CSTB, DCAF1, CMTM3, DDX27, MPST, CCDC22, BBLN, METTL17, NDUFA2, CLN8, AKAP13, RPS24, C11orf68, RPL38, DYNLRB1, RAB24, REEP4, PNPLA2, C19orf12, PAXX, ZNHIT2, SNU13, UBE2Z, CYB5R3, PPP2R1A, ATP5PD, TGFBRAP1, DCAF11, MAP3K11, RPL17, MIGA2, SLC43A3, MKNK2, CETN3, PQBP1, TPD52L2, USF2, MRPS5, DHRS4L2, NOP14, TIPE1, GHDC, UBALD1, UBE2V1, MPDU1, DAD1, CD63, APH1A, CASC3, CCDC88B, NDUFA3, ELOVL1, TMEM94, KCTD2, WDR5, COPE, DGCR2, INF2, RAB5C, COX6C, ATP6V0B, CTCFL, TRAPPC12, PPP3R1, TMEM250, ARHGAP9, BAG6, PSMD3, MPV17, LIMS1, RASAL3, TYW1, UBE2H, EHBP1L1, TSC22D4, SLC17A9, MRPS21, EIF3F, PAK2, GRIPAP1, VPS25, TPT1, EDF1, PEDS1-UBE2V1, HAUS1, GCHFR, ESRRA, SULT1A3, PPP1CA, RAD21, CORO1B, ZNHIT3, MIMS2, STK35, GPATCH3, UQCRB, MTMR3, ADCK5, HS1BP3, PIK3CD, PITPNM1, MRPL20, PMF1, FHOD1, SETD1A, MTA1, H4C3, LYSET, NBEAL2, ACYP1, SIPA1, TMEM258, OGFR, UGGT1, COX8A, SPINK2, CCDC107, UBR4, HINT1, RNF5, IL17RA, HIPK2, TLE5, SPATA13, POLR2E, BORCS6, PRKAG1, PSMG4, PIGP, MVD, IDUA, PA2G4, ZBTB4, MRPS11, HSPE1, RPS6KA4, ACAP1, OTUB1, AKIRIN1, SYMPK, RPL30, VAT1, RPS9, NUP62, MUS81, IRF3, CPT1B, PCNX3, MRPL33, EEF1B2, CDPF1, GTF2H5, MON1B, GPN3, RBM10, CYBA, TMEM179B, PRDX5, CALML4, SCAMP2, ELP5, PCBP4, PHF5A, CD52, DYNLL1, KIAA0319L, TARS2, HNRNPC, ATP5MC2, HMGA1, PLEC, ARFGAP1, TMEM259, POU2F2, SYTL1, OSTC, CYTH1, MED15, NUP214, NME1, FBXW7, ACAA1, LTB4R, APOL3, ADAM15, BCL9L, RNF40, UQCRQ, MTPAP, CHD3, BRICD5, GTF3C6, SLC4A2, OXA1L, RGS19, APOBR, HYOU1, SCNM1, GPX4, SNRPA, FKRP, COX7C, SUPT5H, KCNK6, CDC34, MED24, SURF4, SDHC, PSME2, TUBGCP2, B3GALT4, RBM39, FIS1, PPP6R3, TXN, RPL31, NUTF2, STIP1, RPS4X, ZDHHC12, STX8, SLC35H1, RFLNB, CNPY2, MTHFR, DESI1, CANT1, CHD4, ATF6B, PHF11, WNK1, PEBP1, SPECC1L, BMF, PPP1R10, LMF2, NFAT5, AAMP, TTC17, PIH1D1, ASB8, PIM1, CACTIN, COX7A2, ABHD12, RETREG2, TNPO1, FBXL6, CLASRP, PKN1, TPI1, TRMT10B, RPL8, RPL26L1, ELMO3, DXO, MTA2, UPF1, ANTKMT, PRDX1, PLAC8, RASA3, GGA3, NECAP2, ATP5MJ, WASF2, RPS21, BAK1, TRIM56, SCAF4, CARS1, GMEB1, ZNF830, NUDT22, PKD1, SGSH, SP110, ERF, DNM2, SND1

Column: srep35815-s2.xls-All_Genes_Fig_2E-Unnamed_17
Caption: Supplementary Excel File 1 (Dataset 1)
Genes (112): HDAC4, ENC1, CUL4B, RAP1GAP2, ITGB5, MS4A14, SP3, NQO2, GAS7, SERBP1, CR2, TMCO1, MTMR10, ZMYND15, SPTLC1, DAPP1, TMEM127, CANX, RNF141, SFTPD, RHOB, ZFAND5, KLHL5, PEDS1, WDR41, CPVL, CLCN3, CLIP2, LMNA, MYB, PPP1R12A, EIF4G2, PGRMC1, PNPO, CD86, ASAP1, MAP3K1, CCPG1, PTGS1, SEC14L5, ANKRD13A, BNIP3L, PTPRE, SNX11, VCP, VASH1, CAPZA1, ADGRE2, FHL2, CLEC12A, SULF2, SH3BGRL2, TICAM2, CHD1, MANBA, IGF2BP2, NUMB, YWHAH, TLR8, BEND2, CDK19, UBE2E2, RALB, LUC7L3, SEC14L1, UBA6, IL15, CYRIA, TNFSF4, STRAP, PILRA, PPP4R3B, SOX4, EIF2AK1, NXT2, NEMP1, PPP6R1, TGFBI, FAM13B, ARSB, SNCA, ERMAP, CHST15, STARD8, ZNF518A, PLCG2, LMO2, EDEM3, ARPP19, ATP9A, LMO4, HCK, SH3BGRL, FAM13A, RAB11A, SMARCAD1, KANSL1, ASAP2, PROS1, ZSCAN29, HAL, HNRNPA2B1, CTDSPL, MYOF, IRF8, CSF1R, ATP8B4, RAB31, GNAZ, HLA-DPB1, DPYSL2, FEM1C

Column: srep35815-s2.xls-All_Genes_Fig_2E-Unnamed_18
Caption: Supplementary Excel File 1 (Dataset 1)
Genes (46): PPP1R21, HACD3, FBXW4, TCEA2, PRKCZ, PIGK, SDAD1, ZDHHC6, TCEAL3, MRPS30, MED6, RADX, WDR20, MRPS26, SAP18, AK3, NR2C2AP, DNASE2, ANXA6, TIA1, CAMK2N1, KAT8, ORC5, PTPN4, MGAT4A, NDFIP2, POLR1E, ADARB1, ZNF831, ZNF827, MOAP1, AUTS2, BOLA3, KIF5C, LILRA3, PPA1, FANCG, CLK2, MRPL52, FLYWCH1, JADE2, VRK1, PRORP, ITGB1BP1, ANKRD46, AKIP1

Column: srep35815-s2.xls-All_Genes_Fig_2E-Unnamed_19
Caption: Supplementary Excel File 1 (Dataset 1)
Genes (67): RPS8, FBXW9, ITPRIPL2, DAPK1, SEC31A, S100A4, GP6, RPL21, NBPF8, EIF3L, THEMIS2, GAA, FCER1G, HLA-DPA1, RPS28, GRINA, AIF1, BICD2, ATG16L2, DCUN1D1, VEZT, SFMBT2, RBPMS2, TMSB10, CEBPA, LST1, LILRB1, CLEC7A, TAGLN2, PREX1, RXRA, FLNA, NME2, TCIRG1, VPS13C, GK5, FKBP15, RPL23, RPL24, MGAT4B, RNF19A, MYADM, JAML, WHAMM, ALDOB, RPL39, ACRBP, ARAP1, GNG11, RPS6, OSCAR, MYO1F, LRP1, ATP2B4, CYBB, MSN, AMY1C, APLP2, KIAA0513, RBM12B, ILK, FKBP1A, NBPF20, NAPSA, RPL37A, NBPF10, RPS17

Column: srep35815-s2.xls-All_Genes_Fig_2E-Unnamed_20
Caption: Supplementary Excel File 1 (Dataset 1)
Genes (273): CNOT3, POLR2C, TECR, NLRP1, SIGIRR, ZGPAT, TAF15, ESS2, RETREG1, ANAPC15, CNPY4, SMIM11, GOLGA8A, RELA, EIF4G1, HNRNPK, CUTA, TSPAN32, RASSF1, PACSIN2, SNX1, NBPF11, MCRIP1, IFRD2, RNASEH2C, SIVA1, LAGE3, EML2, PIGO, PLEKHJ1, TMEM134, MRPS34, CDK5RAP3, DTX3, GTSF1, ELOF1, BRD3, CMTM7, IGSF9B, CCDC167, MAML1, QTRT1, ISY1, EEF1D, ABCA7, ACTB, SDHA, MAL, PIP4P1, VOPP1, RNPS1, RBM4, TBC1D3B, DPM3, THRAP3, PABIR1, TTC9C, INTS14, CASP8, ST6GALNAC6, WAC, PITHD1, ARPC4, PILRB, IL11RA, HSPA1B, NSUN5, RABAC1, SNRNP70, ZNF335, MEI1, NLRC5, LYPLA2, ERP29, SLC50A1, ENSA, SFI1, PLEKHB2, NUMA1, MAD1L1, MRPL18, GDPD3, LTBP3, UTP23, SUMF2, PRMT1, TMEM63A, GPS1, PGGHG, BCL7C, ZMAT5, GATD1, LINS1, SH3KBP1, PGAM4, EEIG1, FYN, TMC8, MRPS33, OGFOD3, CYCS, ABLIM1, TMED4, SNRPD3, FAM24B, THAP7, MRPL22, CDC42SE1, DGKA, PPP1R8, ZNF500, WDR81, CNBP, TCF7, SELPLG, APEX1, ZNF655, CCM2, CSNK1E, ANO9, GATD3, TSPO, SNRNP35, PTPRC, NFATC2IP, TNFRSF25, OXLD1, RPS6KB2, GZMM, NDRG2, AAK1, RAB43, NBPF1, NME6, CLK3, INTS5, NUP85, EPB41, MRI1, MRPL43, PSMB5, CACYBP, ZAP70, PBXIP1, IKBIP, H6PD, ANKRD36B, MAEA, AKAP8L, PSMC4, TRMU, TMEM160, SH2D3C, PHYKPL, ALKBH7, RFWD3, EOLA2, PCYOX1, DHRS3, CCS, RPL7L1, OGG1, VPS16, MRPL27, SDHAF1, CBX7, CEP68, NUP43, SLC7A6OS, NME3, MARK2, ARSA, CD82, LDLRAP1, TMUB1, PRIM2, ACTG1, SRSF10, TMEM69, EOLA1, POLR1H, SNURF, SCAND1, ATRX, RAB4B, DUSP8, ANKRD36, IP6K2, R3HDM4, TECPR1, MRPS2, ADTRP, FASTK, TBC1D3C, KMT2E, MTX1, SMN1, C12orf57, LETMD1, PRDX2, TAP2, CPNE1, BAX, DPP7, RNF157, CFAP298, ZNF32, FKBP2, CCDC137, GGA1, ASPSCR1, REX1BD, VRK3, NPM3, RELL2, IL12RB1, SDF4, DNAJC30, TMEM191B, ARHGAP30, THYN1, SDR39U1, SLFN5, FAM216A, ATXN7L3, SIRT7, RPLP0, TARBP2, SPG21, TAF12, HAX1, ALKBH2, HM13, GNL3, METTL23, SIGMAR1, MBP, CBY1, SMARCD2, CAD, ZNF276, AP1S1, GPC2, ZNF444, MT1X, PARP10, TBC1D10A, RPS19BP1, TES, MCRIP2, SLC22A17, TESK1, MED16, SMG9, IGFLR1, RETSAT, SH2B1, SIRPG, TSC22D3, ARHGEF1, SERF1B, APOBEC3F, RWDD3, TMEM204, CROCC, TSPYL2, MAN2C1, GNL3L, BEX3, PFKL, NEDD8, PRPF19, SLC71A2

Column: srep35815-s2.xls-All_Genes_Fig_2E-Unnamed_21
Caption: Supplementary Excel File 1 (Dataset 1)
Genes (346): HACD2, TMEM167A, SIGLEC10, TFRC, AFTPH, SEC24B, NIN, TADA1, EAF1, NNT, WSB1, ZFAND2A, IDS, SNAP23, EFR3A, KLRF1, VCL, SLC38A2, TSPAN33, IFNG, YY1, OXR1, GZMB, FHIP2A, OTUD1, TBC1D9, TLR7, BLTP3A, NT5C2, HSP90B1, FBXL3, TSPAN13, FBXO33, BCL6, MED23, IFNGR1, BIRC6, RSU1, TNS3, PHKB, CFAP119, SLC49A4, PDCD10, PTS, ATXN1, SNIP1, DNAJC10, CLIP1, LYSMD2, YBX3, PRKCB, ATP1B3, ZCCHC7, ZNF207, MYBL1, PTPN11, ABHD17B, ADD1, AZIN1, AP1B1, GPBP1L1, IQGAP2, PTMA, CDK2AP1, CS, SH3YL1, TSC22D1, EOGT, KYNU, INPP1, IRF1, H1-2, SMAD7, SSR1, RAPGEF2, LILRA2, MTSS1, TDRD7, GASK1B, GADD45A, DOCK10, DSE, PIK3AP1, BATF3, EBF1, MAP4K5, PRMT3, RAB8B, SNX27, ERICH1, G3BP2, LGALS3, TXNDC9, CLIC4, ZNF185, UBE2E1, ABCC4, SNX3, HMGB2, SMNDC1, MYO5A, GSTO1, CAVIN2, BIRC2, SPRY1, KLHL24, PTGER4, TXNDC17, GET1, CBLL1, SLC30A1, HIF1A, NEDD9, OXSR1, CLK1, PMAIP1, EVI2A, CDKN1B, WDFY1, N4BP2L1, ABHD5, SENP7, CPNE8, CAST, SPEN, RHOU, COG3, PRCP, UBE2Q2, INTS2, TUBB1, SWAP70, KDM2B, RGS2, ELOVL5, WASHC4, PTK2, BANK1, PLA2G4C, SDHD, MAN2B2, C2CD5, DIP2B, RFX7, CD44, VNN2, UBE4A, ZSWIM6, CRY1, MYCBP2, POMP, TWSG1, RSRC2, CALHM6, BMP2K, EXOSC10, CLEC4A, KAT2B, CUL4A, FLI1, SYNJ1, ZNF318, ATP11B, SMARCA2, ARHGAP21, RASSF2, SCD, CTNNA1, KLF11, CIAO2A, RAP1B, CHSY1, TIPARP, MTPN, FCHSD2, TMEM131, NCK2, ZMIZ1, UBE2J1, HERPUD2, MAPK6, EAF2, MEGF9, ATP6AP2, BTG3, KCTD6, KLHL2, XPNPEP1, ANKDD1A, FBXO11, NPTN, SNRK, TENT5C, SCYL2, VPS37C, SNTB1, TMEM14C, CNOT1, OSBPL8, PSMA1, CDC26, RAB10, TMEM170B, COBLL1, STAT1, PCM1, UBLCP1, RB1CC1, CXCL5, HLA-DMB, RUFY3, HNRNPC, ZFP36L1, DOCK11, USP38, TSC1, IBTK, PARP4, RECK, SLC71A1, SLC4A7, LAMP2, CDCA7, JAZF1, HECA, SH2D1B, RBM47, MAP3K8, TLR1, DICER1, USPL1, PTBP2, DHX15, NARS1, CHST2, UNC45A, RNASEH2B, OTUD6B, RELL1, MTMR6, MBNL1, SPAG9, AP1S2, CAT, PAQR4, ZFHX3, TRA2B, NOTCH2, RASGRP3, TLK1, CRYZ, FOLR3, TMEM128, COMMD5, HMGCS1, AKAP11, SLTM, KBTBD8, MS4A7, CHN2, ATP6V1A, SPAST, BCL2L13, BTK, SNN, PJA2, ARL6IP5, GMFB, DIAPH2, CCNG2, PLEK, VKORC1L1, MFSD1, LANCL2, SUB1, FUT4, FCGR2B, CCDC50, DMTF1, MAP2K3, MATR3, ID2, ITPRIP, CD164, PPP1CC, SNX10, ACSL1, EEIG2, MRPL13, TMED7, STX3, ARFGEF1, KPNA4, AQP9, TRPM2, PAPOLA, ZFP91, HDHD2, ASCC3, BTAF1, SLC22A16, NECAP1, SLK, TMED5, PFKFB4, EIF3A, RRN3, PRSS23, SNX29, CHPT1, RPS23, GLA, PPP2R3C, JMJD1C, FNDC3A, ARPC5, ZFR, PPM1D, DNAJA1, TMX1, IRAK2, PGK1, SLC15A4, SLC25A19, PDPK1, WSB2, NINJ1, HHEX, NOC3L, MEX3C, PALLD, SOCS2, USP6NL, ADD3, DAAM1, WDSUB1, FECH, ANXA1, HIGD1A, VAV3, ZNF800, ACSL4, PTPN12, ACVR1, EIF1B, PDE5A

Column: srep35815-s2.xls-Hypertension-Related_Fig_2G-Unnamed_14
Caption: Supplementary Excel File 1 (Dataset 1)
Genes (46): NOTCH4, SEC23B, TRAM1, TM9SF2, PBX3, PIGA, POLR3B, ATL3, DCUN1D5, ATF6, STK39, NR3C1, CFH, BNIP2, PDE12, CDC7, AFF3, DENND11, APTX, PARP1, CHM, HNRNPU, TACC1, ARL8B, XBP1, LDLR, OSBPL11, ZNF274, CPD, GNAI3, NETO2, ACTR6, FNDC3B, PGM2, HAGH, ATP2C1, DNAJB9, ATMIN, GLO1, CLCN6, FAF2, CD34, MTHFS, MYNN, BAZ1A, BMPR2

Column: srep35815-s2.xls-Hypertension-Related_Fig_2G-Unnamed_15
Caption: Supplementary Excel File 1 (Dataset 1)
Genes (5): ABCF2, CYP2E1, RANBP3, GYPC, FBXO32

Column: srep35815-s2.xls-Hypertension-Related_Fig_2G-Unnamed_16
Caption: Supplementary Excel File 1 (Dataset 1)
Genes (12): MUS81, ZFYVE27, MTHFR, CYBA, TMEM129, DBP, CYB5R3, NR1H2, PPP1R12C, PPARD, CALML4, APOL3
